Paper: PMC8413676
Source: Rummagene, which extracts columns of genes from supplementary tables. Genes are given as human symbols even where the study used another organism, and not in the table's order.

Column: mmc3.xlsx-AllGO2Gene-QueryID; mmc3.xlsx-AllGene2GO-QueryID
Caption: processing (p = 9.94E−06), osteoblast differentiation (p = 2.35E−05), and so on (Figure 6E; **Data S2**)  Data S2. Gene Ontology (GO) enrichment analysis of the differentially acetylated genes
Genes (1655): SMYD2, LPIN1, USP4, TJP1, RAB6A, ZFYVE1, BHLHE40, ZNF133, ARRDC4, LIN7A, ST13, DCTN5, SCAMP2, UGP2, ARCN1, FNDC3B, ARL2BP, SMAD4, KIF13B, NR2F1, PIAS3, ADARB1, STK17B, TRIM38, BTBD10, STAT1, SNW1, RIPK3, SLC16A1, COL3A1, DGKD, MIDN, TXNDC5, TMED1, ZNF778, AKAP9, HSD17B11, MFN2, TPD52L2, RAP2A, NEFH, TRIM8, PSMD2, PPP1R3D, RBM14, PTPRS, GTF2I, SHOC2, PPP1R11, SAMHD1, ABL2, CREBRF, COL4A2, CSGALNACT2, UGCG, KLF12, DDX6, TP53, EGLN2, RERE, ADM, CHUK, MAP1B, RNF19B, PCDH18, IGFBP5, MFAP5, WNK1, MAST4, ELL2, DST, HOMER3, NIPSNAP2, SEC24D, URI1, CYCS, ASXL1, TSPAN3, CD151, NOP9, CSK, MRPS25, IFNAR2, ADIPOR2, MT-CYB, NEXN, GSK3B, LCP1, CPPED1, CANX, JOSD1, LMOD1, TRAPPC5, PCK2, YAP1, TDRD7, NUP214, TSPAN18, DYNC1H1, TAGLN2, RUFY3, ADD1, MYO5A, PTPN23, DESI2, SDC3, SAR1B, AKT1S1, SUPT16H, CLIP1, EIF4G1, ALDH1L2, ENOSF1, PDHX, CYB561D1, PLEC, ZFP90, KIF5B, HSPA8, CAV1, PEAR1, PIAS1, PCGF5, TGFB1I1, ARHGAP21, HS3ST5, MSL1, KCTD20, SLC44A1, STK25, MRPL32, PIKFYVE, RBM14-RBM4, DNASE2, ITGA5, KLF6, ANP32B, OTUD4, RNF20, UBC, KRR1, SHROOM3, FAM3C, CLASP2, MICOS10, ALCAM, AMPD2, EN1, KMT2E, SH3PXD2B, ZBTB20, HPCAL1, CST3, MLPH, VPS37B, PLEKHM1, MGST3, ZNF362, MED28, GTPBP2, LIG3, CALCRL, RDH14, ATXN7, TAX1BP3, SEC22B, TCEAL9, KIF16B, MAD2L1BP, EIF5, SEMA3C, AMFR, STT3B, PPP1R26, SLC20A2, TPP1, AP2B1, PLP2, DDX5, TNS3, RAPH1, GPC1, UQCRFS1, ZSCAN26, PACS1, USP34, PLA2G15, PDE12, LMCD1, TNFRSF14, TNFAIP8, PPFIA1, KIF17, SERINC1, MACF1, HNMT, FBLN5, DYNLL2, GNG12, SEMA5A, KDM6B, RUFY1, COX20, RPS14, COPZ1, VCP, NUCKS1, IRF2BP2, NETO2, SRSF4, UBA1, CTIF, ECHDC3, GJA1, MFSD11, FAM234A, ZNF136, USP22, YWHAG, TLE5, CLPTM1, PDLIM7, PDE4A, RPS6KA2, SCYL1, DDX39B, TCF7L1, NFAT5, KMT2A, STXBP5, NEK6, TSLIG1, SNRPD3, TPX2, PLXNB3, RABEP2, SLC7A5, MAP4K5, RBAK, PCNP, ROCK2, SEC31A, PTAR1, RAB11FIP3, PDE1C, XPO4, P4HA2, CASC3, HECW1, SRSF3, MATR3, GJC1, GBE1, SLC38A2, AMOTL1, BRD2, HIF1A, POLR2F, SMG1, MT-CO1, AFAP1, NPR3, IPO9, CMTM6, GNAI2, MTDH, SERF2, SOS1, SRRM2, MGMT, DLC1, PTEN, TADA3, TRIO, BCAR1, FAM20B, WSB2, RPS6KC1, LRP10, FAM111A, SHC1, MARCKS, ATP13A2, CRISPLD2, DMAC2L, NIPAL3, HYOU1, PFKL, ATP6V1C1, CCNY, CPSF4, HK2, ALDH4A1, ELOF1, AGAP1, TXNRD1, TRIOBP, EPHX1, RBFOX2, UBE2D3, COPA, PALLD, WAC, LRWD1, COPE, SLC4A2, BRPF3, FKBP10, SCD, DCTN1, OXSR1, MOK, DGCR8, FGF5, RAB1A, PNN, AR, OGT, RAD17, TMEM109, ESYT1, C1GALT1C1, ACBD3, MTRFR, E2F4, ERCC2, ACTN1, FAU, MAZ, SNX24, NDUFB10, INO80E, SPRTN, NACC1, PLXNA3, NPM1, ARHGAP35, LATS2, EIF4A2, PLXNA4, RAB5B, CAV2, MAP1A, PHF3, STAT5A, ZFP36, RANBP6, LIN7C, AZIN1, EXOSC6, VMP1, PRKD3, ARL6IP1, CLDN4, TRAPPC2L, MAPK6, AKAP17A, AHNAK, PPP2R5C, GSPT1, FXR2, RALB, TMED5, RNASE4, LEPROT, TANC2, WDR43, PGRMC2, H2AZ2, SORBS3, H3C6, SCYL3, PLEKHF2, ATF4, MTCH1, DROSHA, AARS1, RPS26, RHOBTB3, CHD8, DSTN, ACADVL, FEM1A, NCOR1, KRT17, HOXA13, H4C8, SERPINE1, NAA50, NDUFB11, JUN, HEXIM1, PCDH19, KCNH1, THY1, MED1, TAF1, NRSN2, SUGP2, ARFGAP1, MAPK3, SULF1, BRAP, ARID1A, AHR, USP47, TLN1, CSF1, PCDHGB1, CNOT12, GTF2H1, RIF1, FHOD1, TSPAN17, RRBP1, SEC62, SORT1, ATL3, JAK1, HIVEP1, PHYH, CDKN1A, RBM15B, TFE3, ACTB, PIP5K1A, UBP1, ADCY9, OLFML2A, TMTC3, SUCO, PGAP6, TMEM101, TUBGCP4, FOXC1, PARVA, ECPAS, PINK1, STAT2, SMARCC1, ASAH1, MYH10, FLNA, LAMTOR1, VDR, SERINC3, GNG10, GAS1, CITED2, SUSD5, CAPZA1, HDAC2, SLC16A7, TSC22D4, MCL1, TSPYL1, CRIM1, ZNF207, FHL2, MYG1, CMTM3, ZNF280D, VCAN, ZDHHC20, C1S, SDR39U1, PPIB, QTMAN, PPM1A, CYTH3, ZRANB2, GGA3, BPNT2, KMT2C, CALM2, RNF14, CREBZF, NFE2L2, FLOT2, LAMC1, BCAT1, TULP4, TNC, ACTR8, MT-ND2, ACTR10, RGS3, PJA2, FZD6, METTL2A, PTP4A1, TSC22D3, ENTREP3, ABHD17A, UBE2A, FTH1, MRI1, IDH3G, BCAR3, POFUT3, CLOCK, SPTSSA, TRAK2, SNX27, ZBTB43, CHST2, ZHX3, GPC6, EGLN1, ZACN, RBBP9, XYLT2, CEP89, SLC35B1, TYW2, PSMD8, GOLGA1, SECTM1, PCBP2, E4F1, MARVELD1, AGTR1, SMAD2, DNASE1, PHGDH, UBE4A, SLC2A10, PARM1, LPAR1, CEP350, ACAN, CRLF3, RBBP4, UACA, SUOX, ILK, LDAH, PPP2R5A, HIPK2, CD164, ZNF618, CSDE1, BICC1, SAP18, ABI2, GIT1, ATP5F1B, LMAN2, HLA-E, NOTCH2, MGA, CDK12, DYRK1A, PEX6, SFT2D2, NET1, GAPDH, HELZ2, SVIL, FADS1, KLHL36, JADE2, SYNCRIP, MINK1, TFEB, PCDHGB6, PDLIM5, EPAS1, ARL1, KMT2D, DNAJB1, OSTF1, SGTA, SERPINE2, CORIN, PIK3R1, RPS29, HERPUD1, KCTD7, ZBTB7A, ZNF524, PPIC, RIC8A, NOTCH3, ARK2N, MPHOSPH10, MAN1A1, ZNF281, PSMB10, WDTC1, ZFHX3, DAB2, SDHAF2, CHST3, GFPT1, SRGAP1, MAN2B2, MLF2, SFRP1, PDGFC, VAT1, SRSF5, DIAPH1, TOR1B, H1-10, RPL7A, CDC42BPA, PMP22, USP9X, ZNF10, CBX1, GLMP, SPAG9, LPIN2, TBC1D23, THBS1, ZHX2, CLTC, GOLGB1, GATAD2B, ADPRHL1, CCT4, JCAD, MAF1, SNRNP200, ZNF225, STK24, RAB22A, TUBB2A, PTGFRN, ZNF580, CLIC1, PPT1, FJX1, MSN, PHLDA2, TMBIM1, PPP1R15B, UFM1, PAPOLA, TRIM25, UBE2Z, SRF, CEP295, COTL1, SLC25A28, HIVEP3, NDST1, SULF2, CDC42EP1, TGS1, NUDT3, LSM3, DAP, NOMO2, MLEC, C6orf120, RPL10, ARHGEF40, FSCN1, CBX4, SLC35B4, COL8A1, FBXW2, MTMR11, ZNF793, YY1, ZNF197, TBC1D16, VPS11, DDX18, MT-ATP8, POGLUT3, ZBTB18, TPM3, IRF2BPL, BLOC1S2, SLC39A6, RAP2C, FSTL1, GABRE, DR1, PDGFRA, DNAJC10, CTPS1, LRIG1, POGK, STXBP4, TOM1L1, NDST2, B2M, IL11RA, NIBAN2, NBR1, SPTBN1, ANPEP, DKK3, ARHGAP31, SLC25A6, DDX3X, ARHGEF11, RORB, EI24, CHPF, PITPNM2, SMAD3, SOCS6, CTDSP2, CAP1, SLC39A4, RHOBTB1, E2F5, TRPC1, EIF3A, CENPO, POLA2, GORASP2, BAG6, ATG9A, HECTD1, LAMP2, CDC34, SC5D, ARF1, SPTAN1, TMBIM4, ABCA2, CTNNA1, ME1, PML, TRA2A, TBC1D9B, LITAF, AAGAB, ZFP69B, NBL1, MYCL, ZBED6, CHST11, THBS2, COLGALT1, DHX8, TMEM106B, CKAP5, YKT6, SFXN3, TSC22D1, MEGF9, ALPK2, AXIN1, CD99, BAG4, TPD52L1, DCAF13, FRMD6, FLII, LARP1, ITM2B, RBM4, SLC7A1, BRINP1, PTK7, CTSB, PDGFRB, CALU, VGLL3, COL1A1, BNIP2, IMMT, SOD2, ZNF234, ATXN2L, STAU1, SRC, MPLKIP, DNAJB4, TAPBP, SYNPO, HMGB1, MYO1D, DCAF7, CARS2, IFITM1, PCDH7, ARHGEF17, MED4, B3GNT9, CAPN2, RERG, RDH5, AHSA1, RUNX2, CAMK2N1, RDH11, SRSF2, EIF4G2, MYO1B, PNPLA8, EPHA3, VAPA, RPS6KB1, NPM3, HEG1, CDC42EP2, TMEM9, SHMT2, KPNA3, KDM5B, EDIL3, SLC35A3, ABCA13, SEPTIN5, GHR, HLA-DPA1, DDX19A, ROCK1, RPLP0, MAN2C1, AK2, RABL6, XYLT1, MRGPRF, PLS3, DLG5, PTPN14, SLF2, KCTD10, PIP4K2B, PYGO1, ODC1, PPWD1, TRAM2, DDX46, PPP1R10, ZBTB35, ZNF239, ANKRD11, DPY19L1, EIF4G3, RAB3GAP2, GLTP, PPP1R14B, ANK2, SPC24, IER3, SSR3, RGS4, HDAC7, UBA6, SLC38A12, BNIP3L, HES2, SAR1A, GNL2, TCF7L2, SLTM, CSNK2A1, EEF1A1, ANGPTL4, KCNJ2, NF1, NHS, ITFG2, ZNF829, APOBEC3C, PPP3CA, MMP2, ASCC3, MLX, RAN, SRP9, KMT5B, UGGT1, GNS, HSP90AA1, OBSL1, ANKIB1, DDB1, KPNA6, USP40, NR1H2, PTPN21, TOR3A, PC, MECOM, EIF2S1, SIDT2, ZDHHC2, SNX18, SLC6A6, CD109, ERC1, DDX17, CXCL8, PPP4R1, LIFR, DDB2, NDUFS1, MRC2, HNRNPK, ACIN1, ARF6, TAOK1, STK4, RHOBTB2, COX4I1, GPATCH2, ARID5B, LATS1, ZNF526, HTATSF1, ZFHX4, PYCR1, COL27A1, SH3BP4, FEM1B, CTNS, RECK, GDI1, TTLL3, TOB1, TES, LRP1, MAT2B, CHPF2, ATF2, MBNL2, CLK3, SNX33, EDNRB, EXD2, SSH1, SIGMAR1, SCUBE3, YIPF5, FOXJ3, TGFB1, KCNS3, MAPRE2, CDV3, SRCAP, TSEN54, TRIM56, CSNK1G1, CHAMP1, STS, ELOVL6, PDAP1, MORF4L2, MAPK1, APMAP, ST3GAL1, ILF3, SEL1L, SPATA20, TCF19, NCSTN, COL6A1, RBMS3, UNC13B, NAV1, MTARC2, MITF, PLXNB2, MTCH2, ADCY7, ZNF24, SCAF11, PPP4R2, PRKAA1, SLC26A6, UBE2Q2, ATP6V0E2, LIMS1, BCL9L, MANBA, ZNF106, RBM6, AMDHD2, TOR1AIP1, NAB1, EXOC7, SESN3, SGPP1, SOX4, HAPLN3, CCDC80, PHLDB2, FBXL2, RGL1, FBN2, UBN1, TEAD1, VPS39, CAPRIN1, PDPR, FMOD, RPL27, MGAT5, SERPING1, PRKD1, STON2, SLC39A13, ZBTB4, RNF185, SLC9B2, EPS8, RASAL2, AHNAK2, TGOLN2, MET, CLSPN, MDFIC, HMGN1, GANAB, WWTR1, DNAJB9, ARL8A, EMILIN1, CHMP7, ID1, PEAK1, UBXN4, PPP1R3C, AKAP13, SORD, PLCD1, CNN3, TMEM123, SCAMP1, RBIS, SLC9A1, SERTAD2, TRPM7, SH3RF1, TGFBR1, MT-ND1, FZD1, CAST, FAT1, UNC5B, RAB8A, CD44, FRMD4A, DOCK5, PABPC4, BCL2L13, ITGA3, SLC35B2, IRS2, CD248, SCRN3, TBL1X, TSKU, SUDS3, NXN, DUSP10, SSR4, BRD7, EIF4H, VASN, RPS15, KPNA1, QSOX1, PELP1, DIXDC1, ZNF664, SLC25A44, CTDSP1, UEVLD, DDR2, C1RL, CHD9, UQCRH, HSPA9, JMY, C1R, ADAMTS2, IRAK1, TAGLN, PLLP, MEF2A, NNT, PSMB5, CAVIN1, TMEM181, COPS7A, ATP5MC1, GPX8, DPYSL3, MFAP4, PLCD3, LAMB2, ABHD14B, BRD1, BICD1, RPS5, TNRC18, H6PD, H3C12, SCAF1, SLAIN2, RAB3B, RGP1, SPEG, GPAA1, CDC42SE1, PHC2, NFATC3, XKR8, MLLT6, CCNL1, USP46, CARS1, ZNF550, OXA1L, ACVR2A, GPR135, HNRNPH1, YLPM1, GLE1, TNFAIP3, NRP1, PITPNB, SIX1, RPS2, YJU2B, E2F3, RARA, ACOX1, ZNF567, CIC, CD93, CCND1, MTCL2, PLBD2, ZMYND8, DPYSL2, LIPH, TGFBR2, ZNF264, ISLR, EHD2, TMX3, TRAF1, MAEA, ANGPTL2, SDC1, ZFX, GEMIN8, PM20D2, ADAMTS1, CLN8, BICD2, HIF1AN, FASN, PAPPA, MBD3, TRANK1, CYB561A3, FBLIM1, ZNF862, SLC20A1, NDEL1, TRIM35, NME1, ELOA, OAZ1, MAVS, TAF1D, CTTNBP2NL, CHMP3, RIMS3, EMX2, SH3PXD2A, INF2, CREB3, PIP5K1C, PGM1, FAM20C, ZFAND5, TUBA1A, FHL3, TMPO, MPZL1, ARPC5, MTURN, LTBP2, MALT1, TRIM13, FBRS, VIM, BIRC6, ZNF587, QRICH1, SGSM2, SCFD2, SEPTIN11, KMT2B, EFEMP2, PPARGC1A, SPCS2, TIMP3, ERO1A, RBM28, RPS6, ACAD11, CGGBP1, MACROH2A1, FOXK1, YIPF6, ATF7, FMN1, MBD5, TIMM10B, LARP4, SYNRG, EMP1, HYAL2, PRRC2C, RCN1, AHCYL1, LOX, LEPR, CYLD, ACSL3, ISOC2, RDX, CMTR2, TAOK2, LNPEP, FXYD3, ARPC4-TTLL3, SLC25A3, SEC13, SCARB2, KANSL3, LDLR, RHOC, PTTG1IP, GALNT5, CYP1B1, ADRM1, MSRB3, SH3BGRL, PPP1CB, PPIG, AGFG1, G6PD, LRRK1, MAP1LC3B, A2M, BBS1, BPTF, GPR39, PCGF3, PPP1R3B, RTF1, B4GALT5, ILRUN, IFITM2, TRIB2, WDR81, ATXN1L, HP, RAP2B, SLFN5, CSNK1D, CUL2, LMO7, ZFP36L2, ITGAV, LZTR1, RBPMS, ZC3HAV1, SPRED1, MYADM, RSF1, PLK2, SETD1B, RPL30, NCOA2, SLC38A1, CHMP6, TLR1, ARL6IP5, TYRO3, CDC42EP3, EDC4, EPDR1, ARSA, ALKBH6, WIPF2, TALDO1, SYNE3, MTF1, TUBB3, SP1, SLC30A4, MAP9, CPEB4, AFF4, CUX1, PLA2G12A, FCGR3A, DDX24, TBX15, MYCBP2, STK35, PTPN4, WASF2, ZNF599, RBM3, FGF2, WDR45, PELO, CRTAP, TRIP12, BRD8, MYL6, RNF169, TMEM245, IL6ST, INPPL1, SLC31A1, MTSS2, MPHOSPH8, ETV6, SMAD6, SF3B2, DNAJC25-GNG10, ARF5, STK38, LIMCH1, FBXW5, USP5, VPS26C, DSP, SYT6, KDELR2, KIAA1217, ARF4, ZYG11B, SLC52A2, AMOTL2, MAP4K3, NDUFV1, EHD1, NAB2, MYO1C, NUDT21, DHRS11, PPRC1, ANAPC2, ANKRD40, ARRDC2, LARP4B, PEA15, ZNF562, APBB2, RAB14, LARP7, CREB3L1, TNPO3, NUCB1, ARHGAP12, CYC1, LRIG2, PRPF8, ALMS1, FEN1, HDLBP, TIMP2, TACC1, BET1L, RPS21, DAG1, MAFG, PHLDA1, EXOSC7, SEPTIN8, TUB, YTHDF1, COL4A1, LPP, CEP20, PXDN, EDEM3, HIGD1A, FYCO1, CCSER2, ZCCHC8, ALDH6A1, SH2B3, IFITM3, ZNF451, RAD50, ISCA1, INTU, TAF10, GDI2, NID2, TGFB2, LMBR1, PPM1B, DNMBP, SLC35D1, RPL10A, DIO1, CTSD, ACTN4, GADD45GIP1, BCR, SLC1A3, EMC1, HIBADH, EIF1, SHISA5, HP1BP3, ADAR, MRPL18, SGMS2, RPS23, FNTA, SLC16A3, ZFP36L1, FN1, INHBA, TRIM28, CERS6, RND3, SMG7, TTC3, IGFBP4, SPRED2, HMGA2, UTP14A, CEP192, ZBTB1, SPECC1L, TMEM63B, ERLIN2, DMTF1, NBAS, DCAF10, LRRC8A, PSMC3IP, LUM, IRF2, CCND2, EPHB3, TADA2B, NKX2-1, YWHAE, CYBRD1, ATP2B4, ARHGAP20, PABPN1, FAF2, FBXW7, LAP3, PLRG1, PSD3, TUBB, ZNF419, ZC3H14, SPEN, NFASC, CAB39L, TRAF3, H1-5, BASP1, GOLPH3, SPRY1, HNRNPU, KIF7, EHBP1L1, FZD8, MT-CO3, FKBP9, CBX5, TMEM119, BDP1, UBE3D, ACLY, CORO1C, ARL4C, ZNF429, AFF1, HMGXB3, SLC39A9, NKTR, TFDP1, GNA13, BMPR2, CHSY3, PXN, PRPF31, MRPS12, SNRNP70, EFNB2, MOB1B, VARS1, NCBP2, CDYL, FUCA2, SEC16A, MDK, S100A11, MT-ND4, MMAB, ACD, EPM2AIP1, MTSS1, MOCS1, ATN1, OTUB1, TANK, NELFB, FAHD1, SPIN1, HSP90AB1, ATRX, NDRG1, TPR, PAQR3, ERCC6, PLCG1, XAF1, PAX7, SLC2A6, COL6A3, DUSP1, CRLS1, IGFBP2, TRMT1, DDX23, SNX19, ENPP1, NFATC2IP, DDX51, NFIC, ZNF219, TBCC, ZBTB16, FASTK, RAD23A, ATP6V0A1, PPP2R1A, MT-ND6, JMJD1C, L3MBTL2, UBE2S, SRSF11, GAS2L1, ZDHHC9, RAI1, NFIX, SFPQ, GALNT2, PIK3R2, UBE2J1, CAPZB, PIEZO1, REV3L, PODN, DLG3, GAS6, MBOAT7, KCTD12, PHF13, MRM3, AEN, DHCR24, FTSJ3, NID1, PKM, TMEM43, EYA3, TCTN3, UQCC2, SGSH, UNC119, MUL1, COG8, CREBL2, ERBIN, UBE3A, PALM2AKAP2, SKIL, ZDHHC5, SYPL1, GATAD2A, SLC39A14, ZBTB41, CLINT1, PLXNA1, CFL2, EIF2AK4, TOR1AIP2, POFUT2, PGPEP1, CDC25B, H2BC15, PPP1R12B, KCNJ15, PYCR2, MCU, PGAM4, ZNF644, HNRNPA2B1, TPM2, MAP4K4, SEPTIN7, FOSL2, NDUFA11, TNRC6C, ZNF512, LMNB2, ADNP, CBX3, HSD17B12, SMPD1, PDZD8, NPY2R, SNX1, ARID2, SERPINH1, GNAQ, EGR1, MYH9, COL5A1, ALDH1A3, PHF1, GOPC, FERMT2, SETX, APOLD1, SUCLG2, RNF38, JRK, FBXW8, ALG13, RPL7L1, MXI1, AKAP11, C6orf62, FTSJ1, S1PR3, MMP19, CLIP3, ZC3H11A, SUMO1, NUFIP1, SON

Column: mmc3.xlsx-AllGO2Gene-Symbol; mmc3.xlsx-AllGene2GO-QuerySymbol
Caption: processing (p = 9.94E−06), osteoblast differentiation (p = 2.35E−05), and so on (Figure 6E; **Data S2**)  Data S2. Gene Ontology (GO) enrichment analysis of the differentially acetylated genes
Genes (1717): SLC44A1, ENOSF1, ACTN4, PARVA, HERPUD1, ALDH6A1, HIVEP3, DIAPH1, CHST2, PSMB10, PEAR1, SGSH, CHUK, CHMP6, AMDHD2, FBXW7, SLC16A7, ENTREP3, RBM15B, MAEA, CBX5, FBLIM1, RAPH1, NEFH, GADD45GIP1, PXN, FAM20B, RPS6KA2, ADAMTS1, NID2, TNS3, MUL1, WNK1, EDIL3, ADCY7, ZRANB2, GIT1, TMEM101, HIVEP1, MRC2, RPS21, ATXN2L, ZNF281, SDC3, SCFD2, CRIM1, RABL6, POGLUT3, MCU, FN1, ACTB, STAT1, ZHX2, SNX19, HDLBP, CXCL8, EIF4G3, PLEKHF2, SIGMAR1, FBXW8, CALM2, GANAB, HTATSF1, PCK2, MTCH2, GNL2, PLEC, ERBIN, MAPK6, GPATCH2, SMG7, IMMT, EHD2, GGA3, RTF1, CLIP3, SLC39A14, ST3GAL1, ADCY9, HSPA9, KPNA6, OAZ1, LCP1, YLPM1, FSCN1, EDEM3, SESN3, NUCB1, POLR2F, TMEM43, USP34, FADS1, KMT2C, TSC22D1, CD248, LAMP2, RPL30, USP47, ZNF793, NBL1, STS, MRPS12, PIK3R2, ZHX3, BRAP, TAF10, FEM1A, SLC16A3, TSC22D4, ISCA1, EHD1, GPAA1, RPS2, ATF4, MAP4K5, RUFY1, CRADD, SDC1, KIF17, CNOT12, AURKC, SAMHD1, SYNE3, DNAJB1, SRCAP, INTU, CORO1C, MAP1A, FAM111A, CARD14, RAB3B, OXSR1, MBD5, STAT2, NDST2, SLC35B2, HLA-E, CHST3, FKBP10, SVIL, EPDR1, TACR1, GPR39, HNRNPA2B1, MYL6, TMED5, SEPTIN5, BICC1, PRKAA1, ARL8A, TGS1, UBE2Z, CGGBP1, B2M, FOSL2, PPT1, A2M, EDDM3A, PABPC4, CLSPN, BRINP1, CPEB4, ZNF239, ANKRD40, STK4, LSM3, CTSB, ARL2BP, EIF4G1, GLE1, RBM4, CCSER2, NPM3, HIF1AN, MAPK1, RBMS3, JADE2, DCTN5, SPAG9, FGF5, DIO1, CDK12, FAF2, RECK, MAP4K4, TIMP3, ATP5MC1, MECOM, PGAP6, CYC1, RPS26, ACBD3, EIF3A, DAB2, RPS29, SNRNP200, NAP1L1, MAPK3, TRIM35, CHD3, PML, COL4A2, ARSA, RARA, COPS7A, SLC9A1, STAT5A, AHNAK, COLGALT1, EEF1A1, MED4, MDFIC, GNG10, TNFAIP3, HIF1A, ZNF133, TTC3, TMEM123, GOLPH3, CHPF, GAS2L1, RHOBTB3, FERMT2, RABEP2, CREBL2, ZNF106, PLP2, MFAP5, CLK3, H2AZ2, PIK3R1, LRIG2, ZACN, NET1, PHF13, MOK, PTPN4, ARF3, YKT6, EFEMP2, JRK, ZDHHC2, SLC4A2, MOCS1, RAD23A, FTH1, HPCAL1, SHC1, SERTAD2, ADRM1, ALDH1A3, MBOAT7, ABCA13, ACAN, EXD2, PTEN, ZFHX3, ANXA2, DRD3, TRIP12, JUN, ZBTB20, BNIP3L, IL6ST, ARL6IP1, SPIN1, COX4I1, L3MBTL2, TRIM28, FAM20C, MYO1B, AGAP1, SPCS2, NRSN2, ZNF219, PPIC, SNW1, MACF1, PHLDA1, ACTN1, FEN1, MYG1, PLCD1, DYNLL2, CTPS1, MSRB3, FOXJ3, ZFYVE1, CPSF7, RAB1A, RAB3GAP2, PCDH19, CSGALNACT2, S1PR3, RAB14, CYLD, PPP2R1A, SULF1, ACIN1, GDI2, MALT1, B3GNT9, TFEB, SMPD1, SEL1L, YWHAG, UEVLD, KCNJ15, TMEM106B, KDM6B, PRKD1, PHLDB2, TSPAN18, SLC7A1, RAB11FIP3, PTGFRN, OBSCN, SPC24, RPL27, PGAM4, IRF2BP2, E2F4, DESI2, ACTR10, NBAS, MYO1D, PTAR1, CHMP3, STAU1, SYNPO, TRANK1, ZFHX4, MYCBP2, TRAF1, COL3A1, NFAT5, MAN1A1, GNAQ, PLA2G15, BACE1, CMTM6, ZFP90, UFM1, IRS2, ABCA2, DDX46, MYH10, KLHL36, CASC3, SRC, USP40, STK17B, ENPP1, MEF2A, WDR81, MTMR11, EPHA3, CARS2, OBSL1, GPC1, ARL1, DDX24, LMAN2, MARCKS, GALNT2, SYNRG, MTSS1, ZNF550, MPLKIP, MAP4K3, WDR43, SPTAN1, ZBTB43, SLF2, TAPBP, ADM, GABRE, TLR1, TRA2A, CARS1, ARF1, CHMP7, SLC30A4, CREB3, PRPF31, NDUFB10, HP1BP3, KMT2E, SLC52A2, CRISPLD2, CRLF3, TNFAIP8, TADA3, NHS, RBAK, VPS26C, PHACTR4, ARID2, DDX39B, ARRDC4, MT-ATP8, SORT1, SLC1A3, ANKIB1, GAS1, MRI1, CMTM3, IFITM3, FSTL1, PIAS1, IRF2BPL, LITAF, CREBRF, MAFG, LPIN1, LMO7, MICOS10, LATS2, KCTD12, PALM2AKAP2, MAN2C1, PCDH7, DSEL, VPS11, TMEM109, MARVELD1, ARCN1, ZFP36, ATF2, TOR1B, SCYL3, UBC, HEXIM1, TGFBR2, CAST, SLC9B2, WAC, ACAD11, CTNS, PGPEP1, PPP2R5A, MEGF9, SLC38A12, HEG1, SLC38A2, AK7, PIEZO1, KIAA1217, PYCR1, KCNJ2, SPRTN, PPP2R5C, HES2, EMILIN1, ARPC5, MDK, MAST4, INPPL1, POFUT3, PAQR3, AKAP9, HMGXB3, VAT1, ATP6V0E2, ATXN7, ATP2A1, PCGF3, BRD8, APBB1, BCAT1, GTF2H1, GNAI2, UBXN4, WASF2, MGST3, GHR, FOXC1, DST, AZIN1, BAG6, PEA15, SLC39A13, HLA-DPA1, CSF1, RAN, COL27A1, NDEL1, MTURN, PTPRS, MLPH, ABL2, CAMK2N1, AHCYL1, ITGA5, SAP18, POGK, CUX1, HMGB1, PLXNB2, YWHAE, CBX4, SDHAF2, SC5D, DUSP10, KMT2D, PDGFC, YJU2B, ALPK2, ANKRD11, UGP2, CAV1, PDHX, HIPK2, RERG, LDAH, HIGD1A, CAPZA1, PLEKHM1, ARHGAP31, NIBAN2, DAG1, PTPN23, TOR1AIP2, CTSD, TLE5, FMN1, CSDE1, SH2B3, CTTNBP2NL, ERLIN2, PPRC1, RNF185, COMMD7, ACD, HMGN1, ARL4C, PGRMC2, RDX, P2RY2, ASAH1, ATL3, WDR45, ATP13A2, DPYSL3, UBA1, CCND2, ALKBH6, DNAJC25-GNG10, RPS14, GTPBP2, RAP2C, PLRG1, ZMYND8, TUBGCP4, HELZ2, COPA, APEX1, TAX1BP3, PIKFYVE, ZNF567, TUBA1A, H1-5, TNRC18, CD99, NFATC2IP, PODN, EDC4, RNF20, DHCR24, DOCK5, LAMTOR1, SCAF1, LTBP2, TUB, ADNP, LPAR1, TRAF3, TES, PDE1C, VARS1, GATAD2B, ALDH16A1, SHMT2, CENPO, RASAL2, HECTD1, TMBIM1, DCTN1, EXOC7, ZNF580, LIMCH1, HP, TULP4, DNASE1, ACADVL, SRSF2, TCF19, RAB22A, PHF1, NCOR1, HK2, C6orf62, PABPN1, PLS3, IGFBP5, MAPRE2, RPL7L1, CDC34, EGR1, TAGLN, C1RL, MAF1, CBX1, BRD2, ARHGAP20, ITFG2, ACTR8, SLFN11, LAMC1, TCTN3, TRAM2, MT-ND4, LPIN2, FKBP7, ZNF429, ARID5B, ASXL1, SRSF3, PNN, MMP2, EYA3, ZNF526, MAVS, EIF1, LIFR, FBXL2, AMFR, SRF, ATF7, LATS1, ROCK1, KDELR2, ID1, ZNF524, PPP1R3C, TRIM13, GTF2I, CCT4, RNF14, SNX24, RIMS3, TNFRSF14, FBXW2, STXBP4, ILRUN, MTARC2, MATR3, NCBP2, GATAD2A, GNG12, NNT, FRMD4A, PKM, MAP1LC3B, H3C12, ABHD17A, SF3B2, RNASE4, CAP1, SNRPD3, ARID1A, RHOBTB2, PPP1CB, SLC25A44, MSL1, ZBTB18, EN1, TFE3, COL1A1, WDTC1, PCDHGB6, NME1, RBBP4, TRPC1, CEP89, FAM234A, TFDP1, SNX1, NXN, RIPK3, FJX1, ITGA3, PTPN14, BASP1, YY1, MTDH, H1-10, IPO9, TRIM8, UNC119, NDUFV1, CNN3, ANGPTL4, DNAJC10, EIF4H, AFAP1, FBN2, TBL1X, MED28, COPE, JMJD1C, PEAK1, RPLP0, ADAMTS2, RPS5, TNC, SAR1A, VMP1, SCYL1, SSH1, IFI30, SMAD3, ACSL3, ZNF280D, SCARB2, LUM, ARK2N, PPIB, BCL9L, DLG5, NIPSNAP2, ACLY, SOS1, ZC3HAV1, SETX, SULF2, PDZD8, MT-CO1, IFNAR2, ANGPTL2, TBC1D16, FLOT2, SLC16A1, PPP1R10, PPFIA1, UBP1, BCAR3, LRRK1, LEPR, ZC3H14, CBX3, AMOTL1, CANX, UQCC2, TMEM9, H3C6, FOXK1, STON2, SCUBE3, PLXNA3, DSP, PDE4A, H2BC15, SERINC1, LRIG1, KIF22, DDX18, ATP5F1B, CYTH1, ZFX, CLDN4, MPHOSPH10, PITPNB, EPHB3, CDC42BPA, SLC39A4, LIMS1, DDX3X, CSNK2A1, ZSCAN26, HOMER3, SHISA5, NDUFS1, PPWD1, ARRDC2, ME1, OLFML2A, CREBZF, MTSS2, CCDC80, CALCRL, CYP1B1, COPZ1, SGPP1, CD44, IRF2, ZNF451, GORASP2, SNX33, CAPRIN1, PLXNB3, CYCS, WIPF2, SUGP2, PTK7, TANK, WSB2, NFE2L2, CORIN, SRSF5, DGKD, LARP4, CAB39L, GOLGA1, NFIC, TCF7L1, PSD3, CHST11, NFATC3, ISLR, SLC35B1, MT-ND1, MRM3, EPS8, RPS23, PSMD2, SRSF4, RAD17, TRIM38, COL5A1, CD68, VAPA, ODC1, PHGDH, COL6A3, PCBP2, RNF40, RAP2B, ELL2, PCNP, USP22, PPP1R3D, RBM14-RBM4, ALCAM, SPRY1, VASN, STAG1, RDH5, SUSD5, LRRC32, URI1, BAG4, NRP1, UBE2A, CRLS1, ZNF778, ADARB1, CDYL, MLF2, SPEN, RPS15, GPC6, FXYD3, SUOX, DDX5, ZDHHC5, NOTCH2, PFKL, CDC42EP1, DAP, SNX27, MYO5A, YTHDF1, CAVIN1, SLC2A6, ECHDC3, JCAD, DR1, OTUB1, MLLT6, SGMS2, TIMP2, JMY, UBE2S, CYBRD1, SLC38A1, CRTAP, MT-CO3, NKTR, RAP2A, RNF169, SCAMP1, MAD2L1BP, MGAT5, SLC35B4, ZBTB16, RNF19B, CSK, MBNL2, P4HA2, CLINT1, RBPMS, PRKD3, SUMO1, PPP3CA, MGA, ECPAS, LZTR1, AGFG1, UBE2Q2, ARHGAP12, SEPTIN11, NDUFA11, PIP5K1C, CHPF2, AHNAK2, TPD52L2, SFRP1, PAX7, LMOD1, TGFBR1, DNAJB4, BICD2, CMTR2, GAPDH, LPP, GPX8, SLC35F1, DGCR8, GOPC, CHSY3, LIN7C, TBC1D9B, PHC2, STK38, DCAF13, COX20, TSKU, UBE3D, ATN1, ESYT1, AK2, FBXW5, MLX, TOB1, UACA, PDAP1, NDRG1, SNX18, BLOC1S1, CST3, KIF16B, SYPL1, LARP4B, FCGR3A, CAPN2, COTL1, AGTR1, TYW2, PYCR2, AGAP5, FZD8, PPP4R1, UBE2J1, ILF3, MGMT, SLC25A6, SSR3, KPNA1, VGLL3, KANSL3, SLC20A1, PIP5K1A, RGS4, TTLL3, SIDT2, CLN8, CYP8B1, ALMS1, NOTCH3, ZNF136, TAGLN2, TXNRD1, EMP1, CALU, RAB8A, CTNNA1, MTCH1, NKX2-1, UBA6, CTDSP1, MRPL32, MAZ, CBR1, SLAIN2, RSF1, PLCG1, PELO, E2F3, KDM5B, LMBR1, PDGFRB, TADA2B, TRIOBP, TMBIM4, MSN, BLOC1S2, IRAK1, TUBB, ZNF362, PRRC2C, HAPLN3, EMX2, MAT2B, H4C8, STK35, RGP1, EIF2S1, AKAP13, NCSTN, CLN5, COL6A1, SETD1B, DNASE2, TPX2, SEPTIN8, PYGO1, ANP32B, ITM2B, CLIP1, TAF1, BPNT2, SKIL, TPD52L1, TRIB2, TAF1D, PAPPA, HECW1, SIX1, PPP1R14B, PIP4K2B, SLC35D1, KIF7, NPM1, ZNF234, STK25, NBR1, QTMAN, EDNRB, RERE, GAS6, VPS39, CFL2, ZNF512, BPTF, CLIC1, BIRC6, USP5, PXDN, TALDO1, CD93, CLTC, BAIAP2L2, CPPED1, ZBED6, ZNF562, FUCA2, NDUFB11, FGF2, PDPR, RPL10, SRP9, SPATA20, ZNF829, ERCC6, ABHD14B, NAB2, KMT5B, PLK2, THY1, NAV1, ARF5, ELOF1, TRAPPC5, NOMO2, IL11RA, BCR, POFUT2, ZNF587, ASCC3, SUCO, SPTSSA, RBFOX2, PACS1, BDP1, PDLIM7, ZBTB35, MAN2B2, PPP1R11, PPP1R26, ATP6V0A1, SLC39A6, EGLN1, ZC3H11A, IGFBP2, EGLN2, DHRS11, KCNH1, UGGT1, DPY19L1, NID1, GLTP, LSP1, PLXNA1, ALDH4A1, ERC1, C1S, PJA2, EIF5, TOR1AIP1, FNTA, SLC2A9, AFF4, GEMIN8, KDM8, HSPA8, CDC42SE1, TMPO, PALLD, GJC1, CDC42EP3, GDI1, EHBP1L1, PSMB5, SH3BGRL, STXBP5, SLC39A9, WWTR1, NDST1, NR1H2, DYNC1H1, MACROH2A1, CPSF4, AMOTL2, FAT1, SAR1B, BRD1, PPIG, UBE2D3, SLC6A6, HMGA2, RBM14, PTP4A1, YIPF6, MLEC, NPR3, TBCC, CREB3L1, RPS6KC1, PTPN21, STK24, RANBP6, ZFP69B, LRP10, MT-CYB, AKT1S1, AMBRA1, ZNF664, APOBEC3C, ARL6IP5, ACTN3, TUBB2A, RBM3, NETO2, LARP1, RND3, ELOVL6, EFNB2, PRPF8, H6PD, OSTF1, SFT2D2, TRIO, FYCO1, DDX17, SEC31A, CYB561A3, RPL7A, UTP14A, UGCG, FHL2, RUFY3, MAP9, RPL10A, PLA2G12A, EPM2AIP1, ZFAND5, HSP90AB1, JAK1, KMT2B, DDX23, TBX15, PSMC3IP, UQCRFS1, CSNK1D, TMEM63B, YIPF5, AAGAB, SLFN5, CD109, CKAP5, HYAL2, USP4, ZYG11B, SEC24D, MYH9, PDE12, AXIN1, AGBL3, FBLN5, FHOD1, TRAK2, SNRNP70, MFSD11, UNC13B, TACC1, THBS2, SLC26A6, LIN7A, RGL1, CIC, CLASP2, TUBB3, DUSP1, QRICH1, NUP214, SERPINE2, VCAN, SERPINE1, ZBTB7A, CD151, LRWD1, TANC2, AKAP17A, TSLIG1, PCDHGB1, DHX8, GSK3B, BMI1, KCTD20, SERINC3, DPYSL2, NUDT21, RAI1, FMOD, TAOK1, ZCCHC8, ARHGEF40, SLC7A5, DPEP2, TCEAL9, DMTF1, PHF3, NAB1, PIAS3, SPTBN1, OXA1L, CDC42EP2, SMYD2, HNMT, ARF6, QSOX1, PNPLA8, HDAC2, TSPAN17, ERCC2, FNDC3B, CITED2, EIF2AK4, EXOSC7, CHD8, SRGAP1, ADIPOR2, GNS, PLCD3, SH3PXD2A, TRIM56, SCRN3, FASN, USP9X, E2F5, RIF1, PCDH18, EPHX1, VCP, SCAMP2, KPNA3, LNPEP, LRP1, PPARGC1A, AFF1, MCL1, ALG13, MMP19, SOCS6, UBE4A, GALNT5, MFN2, XPO4, AP2B1, PINK1, RRBP1, YAP1, UBE3A, FZD6, HIBADH, KRR1, PAPOLA, COL8A1, ZNF264, MFAP4, SFXN3, SOD2, KLF12, CLPTM1, RDH14, CAMSAP3, COL4A1, HNRNPU, DDX51, LDLR, CD164, DDB1, SGSM2, FTSJ3, KLF6, PCGF5, ZNF644, NELFB, KIF13B, GOLGB1, PPP4R2, RBIS, TRDMT1, ARFGAP1, PC, COQ2, FBRS, C6orf120, SH3RF1, VEZF1, IFITM1, MPZL1, TGFB1I1, MINK1, CCNY, BRPF3, ALDH1L2, B4GALT5, MTRFR, FZD1, CEP20, RUNX2, G6PD, NFIX, RPS6, NAA50, XKR8, SERPINH1, FRMD6, TRAPPC2L, ZNF24, TPR, DLC1, RPS6KB1, SMARCC1, ZBTB4, UQCRH, MET, TWSG1, BNIP2, CCND1, TPM2, SH3BP4, TSPYL1, CYB561D1, ZFP36L2, POLA2, AHR, EPAS1, AR, SECTM1, ZNF124, ZNF618, PDLIM5, MED1, ZBTB41, SYNCRIP, PPP1R12B, ABI2, SLC25A28, ISOC2, BRD7, MTF1, DYRK2, ERO1A, RALB, ETV6, MT-ND2, SRSF11, SMAD4, SCAF11, METTL2A, CUL2, RHOBTB1, ANK2, FAHD1, SEMA3C, RNF38, NUFIP1, ITGAV, ARHGAP35, TDRD7, HSD17B11, SCD, SGTA, CTIF, IDH3G, EMC1, LIPH, DDR2, SFPQ, APOLD1, NEK6, SH3PXD2B, SSR4, FTSJ1, FLNA, TIMM10B, CTDSP2, CERS6, CSNK1G1, UNC5B, ADAR, GJA1, CHD9, OTUD4, CDC25B, NEXN, SHROOM3, ADPRHL1, LOX, LAP3, VIM, HSP90AA1, HDAC7, MYO1C, PLBD2, TGOLN2, MRGPRF, ZFP36L1, PHLDA2, TSC22D3, LARP7, MPHOSPH8, KRT17, LIG3, KCNS3, ACVR2A, CAV2, RAB6A, KCTD7, CLOCK, EIF4A2, INHBA, PITPNM2, TSPAN3, TOR3A, TMX3, PELP1, RBBP9, RHOC, SPRED1, ZDHHC20, CCNL1, ATG9A, TBC1D23, NACC1, APBB2, ARHGEF17, MORF4L2, RBM28, ARPC4-TTLL3, ANPEP, DMAC2L, PLXNA4, RAB5B, SEC13, INO80E, SEMA5A, ZNF862, ILK, ZNF10, FXR2, PHYH, MIDN, MTCL2, SLC2A10, APMAP, STT3B, TJP1, JOSD1, ADD1, CEP192, MRPS25, SRRM2, PM20D2, SLC25A3, SERF2, SEPTIN7, GSPT1, HNRNPH1, IER3, SMAD6, ARF4, GPR135, BBS1, ZDHHC9, CDK2, MRPL18, SON, BCAR1, TGFB1, TYRO3, SOX4, TXNDC5, MOB1B, TGFB2, ARHGAP21, TNPO3, HNRNPK, AARS1, OGT, C1GALT1C1, BMPR2, PMP22, CHAMP1, SORBS3, AKAP11, MAMDC4, MED13, DYRK1A, ATXN1L, CFAP298, S100A11, TP53, ACOX1, NR2F1, TMED1, HOXA13, NOP9, INF2, PPP1R3B, GNA13, TCF7L2, TMEM181, ZBTB1, TRMT1, DROSHA, CFB, RORB, ZNF419, SPECC1L, MANBA, NPY2R, CEP350, SHOC2, KCTD10, DSTN, ZNF197, FAU, ST13, SEC22B, VPS37B, MMAB, PGM1, LMNB2, SMAD2, SYT6, PDGFRA, NIPAL3, PSMD8, SPEG, MXI1, ATP2B4, BET1L, ATRX, ATP9B, SUDS3, DLG3, RAD50, DIXDC1, E4F1, ARHGEF11, TPM3, TMEM119, BTBD10, A1BG, SP1, FKBP9, USP46, ZNF599, NCOA2, NUDT3, TPP1, COG8, TOM1L1, SORD, BHLHE40, UBN1, ZNF207, IGFBP4, GBE1, MYCL, EXOSC6, DNMBP, ROCK2, RGS3, DNAJB9, LRRC8A, CAPZB, GLMP, PLLP, RCN1, FAM3C, PARM1, XYLT1, SUCLG2, HSD17B12, TAOK2, SPRED2, DCAF7, PEX6, TMTC3, TRIM25, SLC20A2, FEM1B, SLC35A3, BCL2L13, CEP295, TRPM7, MAP1B, MT-ND6, NUCKS1, EIF4G2, LAMB2, RDH11, NFASC, SEC16A, IFITM2, VDR, SUPT16H, NF1, LMCD1, LEPROT, SDR39U1, SH3BP1, DKK3, SLTM, PPP1R15B, ZNF225, XAF1, RIC8A, DDX6, KIF5B, PTTG1IP, FHL3, PPM1A, AEN, RBM6, SERPING1, SEC62, FASTK, TSEN54, MYADM, NRP2, AHSA1, GFPT1, DCAF10, MITF, SLC31A1, CDKN1A, KMT2A, TMEM245, PPM1B, EI24, REV3L, BICD1, DDB2, MBD3, C1R, TNRC6C, DDX19A, ANAPC2, TEAD1, THBS1, FLII, ATP6V1C1, HYOU1, CDV3, AMPD2, HS3ST5, TLN1, CYTH3, ELOA, XYLT2, SMG1
